Gene lists read by software from the paper's tables and supplementary files (Rummagene). Names were converted to human gene symbols, whatever the organism studied; row order is not kept.

Genes (11): ACP3 ANKRD44 ARHGAP32 CHST3 LOC100996701 NAV2 NLGN1 NRG3 SPMIP2 WSCD1 ZNF469
Column: medi-103-e40268-s001.docx-3-Genes_belonged

Paper: PMC11521024
